Source: Rummagene, which extracts columns of genes from supplementary tables. Genes are given as human symbols even where the study used another organism, and not in the table's order.

Genes (8): B2M BEST1 MITF NANOG PMEL RPL37A SOX2 TYR
Column: 41598_2025_17876_MOESM1_ESM.pdf-1-Name_amplicon

Paper: PMC12432238
